Paper: PMC7445402
Source: Rummagene, which extracts columns of genes from supplementary tables. Genes are given as human symbols even where the study used another organism, and not in the table's order.

Column: CPR-53-e12869-s007.docx-0-qPCR_primers
Caption: real‐time PCR detection system (Bio‐Rad, USA). The qPCR primers used are listed in Table **S1**  Table S1  Click here for additional data file
Genes (8): CDK1 GAPDH ATG7 CDK2 MAP1LC3A BECN1 ATG5 TCEAL1
